Paper: PMC11939039
Source: Rummagene, which extracts columns of genes from supplementary tables. Genes are given as human symbols even where the study used another organism, and not in the table's order.

Column: sciadv.ado1350_sm.pdf-9-Antibodies
Genes (10): EOMES, GATA6, SOX1, CDX2, ISL1, SOX17, NANOG, GATA3, SOX2, PRDM1
